Paper: PMC12022641
Source: Rummagene, which extracts columns of genes from supplementary tables. Genes are given as human symbols even where the study used another organism, and not in the table's order.

Column: main.nxml-Table_1-RBP
Genes (9): ADAR DHX9 ELAVL1 FUS KHSRP METTL3 QKI SP1 SRSF1
